Source: Rummagene, which extracts columns of genes from supplementary tables. Genes are given as human symbols even where the study used another organism, and not in the table's order.

Genes (52): ACTB, ACTN1, ANXA1, APOB, APOD, APOE, C4BPA, CALM1, CAP1, CD5L, CHGB, CNTN1, CORO1A, CST3, DEFA3, ENO1, FBLN1, FGB, FGG, GPI, H2BC9, HP, HSP90AA1, HSPA1A, HSPA8, LCN2, LCP1, LDHA, LTF, MMP8, MMP9, MPO, MSN, MYH9, MYL6, PFN1, PGLYRP1, PPIA, PRTN3, PTGDS, RETN, S100A11, S100A12, S100A8, S100A9, SERPINF1, SPARC, SPARCL1, TKT, TPM3, TTR, VIM
Column: wellcomeopenres-2-13799.nxml--Gene_name
Caption: The proteins selected by the algorithm as the most important biomarkers are listed on **Table 3**  Area under the curve (AUC), sensitivity (Sens.), specificity (Spec.), and mean decrease in accuracy (MDA) scores for the best performing biomarkersMPOLTFPRTN3PFN1TKTVIMLCP1ACTN1CORO1ACSF Glucose (mg/dL) <2.4 *CSF WBC count, cells/μL >10 *Total CSF protein >0.54 *

Genes (9): ACTN1, CORO1A, LCP1, LTF, MPO, PFN1, PRTN3, TKT, VIM
Column: wellcomeopenres-2-13799.nxml--Biomarker

Paper: PMC5686508
